Gene lists read by software from the paper's tables and supplementary files (Rummagene). Names were converted to human gene symbols, whatever the organism studied; row order is not kept.

Genes (6): ALK, BRAF, EGFR, MET, RET, ROS1
Column: 196e770.nxml-Tableau_1-Gène_affecté

Genes (5): ALK, BRAF, EGFR, MET, RET
Column: 196e770.nxml-Tableau_2-Gène_visé

Paper: PMC11173651
